Paper: PMC3726509
Source: Rummagene, which extracts columns of genes from supplementary tables. Genes are given as human symbols even where the study used another organism, and not in the table's order.

Column: 2043-9113-3-13.pdf-2-RPLP0
Genes (5): RPL37A RPL39 RPS23 SF3A1 RPL23A

Column: 2043-9113-3-13.pdf-5-Gene_symbol; 2043-9113-3-13.nxml--Gene_symbol
Caption: that utilize different microarray technologies. The total number of such genes was 25 (Table **3**)  An extended list of candidate reference genesACTG1EEF1A1HCFC1HNRNPA1HUWE1NACAP1PKD2L1PTMARPL10RPL22RPL23ARPL37ARPL39RPL41RPL7RPL9RPS10RPS15ARPS16RPS18RPS20RPS23RPS3ARPS4XTPT1
Genes (24): RPL37A RPL10 RPL22 RPS10 PTMA RPL39 EEF1A1 PKD2L1 RPL7 RPS18 RPS23 TPT1 HCFC1 RPS15A RPL41 ACTG1 RPS20 RPL23A RPS3A RPS16 RPS4X HUWE1 HNRNPA1 RPL9

Column: 2043-9113-3-13-S7.pdf-0-Unnamed_0; 2043-9113-3-13-S7.pdf-0-Unnamed_1
Caption: intergroup variation analysis groups were formed by ER-positive and ER-negative samples, respectively (Additional file **7**)  Additional file 7: Figure S2Intergroup variation characteristic of candidate reference genes calculated by NormFinder  Click here for file
Genes (8): EEF1A1 RPL23A MRPL19 RPS23 PTMA PSMC4 GUSB SF3A1

Column: 2043-9113-3-13-S3.xlsx-Лист1-Gene_symbol
Caption: for validation is presented in Table 1. Primer pairs and probes were designed using Primer**3**  Additional file 3qPCR target information  Click here for file
Genes (14): PTMA TFRC HUWE1 RPL23A TBP SF3A1 PSMC4 HCFC1 EEF1A1 TPT1 GUSB RPLP0 RPL39 RPS23

Column: 2043-9113-3-13.nxml--Gene_name; 2043-9113-3-13-S6.pdf-2-Unnamed_0; 2043-9113-3-13-S6.pdf-2-Unnamed_1
Genes (18): RPL39 TPT1 HUWE1 GUSB RPL23A HCFC1 RPS23 TBP ACTB RPL37A GAPDH RPLP0 EEF1A1 TFRC MRPL19 PTMA PSMC4 SF3A1

Column: 2043-9113-3-13-S6.pdf-0-ER-
Caption: genes from the set for validation gave the following results (Figure 1a, Additional file **6**)  Additional file 6: Figure S1Evaluation of candidate reference gene expression stability by RT-qPCR  Click here for file
Genes (5): GUSB PSMC4 TPT1 ACTB RPL39
